Source: Rummagene, which extracts columns of genes from supplementary tables. Genes are given as human symbols even where the study used another organism, and not in the table's order.

Genes (8): FGFR1 FGF21 FGFR2 FGFR3 IL18 GAPDH IL17A IL6
Column: svn-2020-000774.nxml--Gene
Caption: for 5 s and 60℃ for 30 s.19 The primer sequences are provided in **table 1**  Real-time PCR primersFGF21FGFR1FGFR2FGFR3β-klothoTNF-αIL-1βIL-6IL-17IL-18iNOSIFN-γGAPDH

Paper: PMC8717795
